Gene lists read by software from the paper's tables and supplementary files (Rummagene). Names were converted to human gene symbols, whatever the organism studied; row order is not kept.

Genes (13): MT-ATP6 MT-ATP8 MT-CO1 MT-CO2 MT-CO3 MT-CYB MT-ND1 MT-ND2 MT-ND3 MT-ND4 MT-ND4L MT-ND5 MT-ND6
Column: main.nxml--PCGs_Percentage_of_Identity
Caption: from GenBank repository, NCBI based on simple pairwise alignment algorithm from BLAST nucleotide (https://blast.ncbi.nlm.nih.gov/) (**Table 3**)  Percentage of identity of H. leucospilota (ON584426) simple pairwise alignment sequence obtained from BLAST nucleotideCOX1ND4LCOX2ATP8ATP6COX3ND3ND4ND5ND6CYTBND1ND2Overall PCGs

Paper: PMC9969244
